Paper: PMC10681890
Gene lists read by software from the paper's tables and supplementary files (Rummagene). Names were converted to human gene symbols, whatever the organism studied; row order is not kept.

Column: 41375_2023_2059_MOESM5_ESM.xlsx-Sheet1-Supplementary_Table_S5_Frequencies_and_types_of_34_driver_gene_alterations_observed_in_more_than_two_among_sixty-three_patients
Caption: driver gene alterations that were found in more than two patients each (Supplementary Table **S5**)  Supplementary Table S5
Genes (34): CCR7, CARD11, ARID2, VAV1, ATXN7L1, CCR4, STAT3, CSNK2A1, FAS, TET2, CD58, CD274, BCL11B, TBL1XR1, CDKN2A, IMMP2L, NOTCH1, ATXN1, RHOA, PRKCB, IRF2BP2, TRAF3, CBLB, IRF4, HLA-C, YTHDF2, CD28, PLCG1, HLA-B, SKI, POT1, GATA3, HLA-A, TP53

Column: 41375_2023_2059_MOESM8_ESM.xlsx-Sheet1-Supplementary_Table_S8_Upregulated_or_downregulated_genes_in_ATL_cells_stratified_according_to_TP73_SVs
Caption: TP73 SVs, compared to those without SVs, based on our pre-determined criteria (Supplementary Table **S8**)  Supplementary Table S8
Genes (55): AMZ1, TDRD9, IL17RE, ARHGAP18, PHLDA3, ZNF2, CCDC163, ATL1, BAHCC1, C12orf60, ZNF619, CDK18, IL12RB2, CKLF, TIMD4, FST, ZNF607, EDARADD, CARD9, DAB2, PLA2G4A, ZBTB8A, OPRK1, PCBP3, CACNA1D, TMEM178B, P2RY6, CCDC171, GPR55, IL10, ARL11, P2RX7, RHOXF1, ID1, TLR5, TP73, GHRL, GRAP, PTK6, LHX4, VSIG10L, PTGS2, IL4I1, TCEA3, THAP9, EPPK1, CC2D2A, RAB26, BAIAP3, LAMB2, MRC1, PACSIN1, SERPING1, ADORA2B, GEM

Column: 41375_2023_2059_MOESM8_ESM.xlsx-Sheet1-Unnamed_1; 41375_2023_2059_MOESM8_ESM.xlsx-Sheet1-Unnamed_2; 41375_2023_2059_MOESM8_ESM.xlsx-Sheet1-Unnamed_6
Caption: TP73 SVs, compared to those without SVs, based on our pre-determined criteria (Supplementary Table **S8**)  Supplementary Table S8
Genes (54): ZNF2, TIMD4, CDK18, BAHCC1, BAIAP3, CKLF, CARD9, P2RX7, PTGS2, VSIG10L, ZBTB8A, CCDC171, THAP9, RAB26, ZNF619, DAB2, ARHGAP18, ARL11, TDRD9, GHRL, IL10, MRC1, IL4I1, TCEA3, ADORA2B, CACNA1D, RHOXF1, GEM, LAMB2, AMZ1, CC2D2A, FST, PTK6, IL12RB2, P2RY6, ATL1, PLA2G4A, SERPING1, TP73, CCDC163, EPPK1, GRAP, PACSIN1, GPR55, LHX4, C12orf60, TLR5, TMEM178B, EDARADD, ZNF607, IL17RE, PHLDA3, PCBP3, OPRK1
